Gene lists read by software from the paper's tables and supplementary files (Rummagene). Names were converted to human gene symbols, whatever the organism studied; row order is not kept.

Genes (23): APOE, BDNF, CCL2, CXCL1, CXCL2, CXCL3, CXCL8, DIO2, DUSP4, DUSP6, GJA1, LIF, PTGS2, SLC16A4, SLC16A6, SLC1A3, SNAP25, SOX9, SPHK1, SPON1, SRPX2, STC1, VEGFA
Column: mmc1.pdf-0-Unnamed_1; mmc6.pdf-11-Unnamed_1

Genes (5): CXCR2, DLG4, GAP43, MAP2, SYP
Column: mmc2.xlsx-Figure_S4-Figure_S4_Quantification_of_fluorescence_intensity_in_Figure_7

Paper: PMC11764092
